Paper: PMC11203640
Gene lists read by software from the paper's tables and supplementary files (Rummagene). Names were converted to human gene symbols, whatever the organism studied; row order is not kept.

Column: ijms-25-06479.nxml-Table_3-Gene; ijms-25-06479.nxml-Table_5-Gene
Genes (5): CARD8, CASP1, IL18, NLRP1, NLRP3
